Paper: PMC8138114
Gene lists read by software from the paper's tables and supplementary files (Rummagene). Names were converted to human gene symbols, whatever the organism studied; row order is not kept.

Column: 40854_2021_Article_256.nxml--Criteria; 40854_2021_Article_256.nxml--Unnamed_0
Caption: See Tables 13, 14 and **15**  Weighted decision matrix.Source: Author’s own tableC1C2C3C4C5C6
Genes (5): C3 C2 C4A C5 C6
